Source: Rummagene, which extracts columns of genes from supplementary tables. Genes are given as human symbols even where the study used another organism, and not in the table's order.

Genes (1587): A2M AAAS AARS1 AASDHPPT AATF ABCC1 ABCC4 ABCD3 ABCE1 ABHD11 ABI2 ABR ACACA ACAD8 ACAD9 ACADS ACAP2 ACAT2 ACBD3 ACBD5 ACOT8 ACOX1 ACP2 ACSL1 ACTA1 ACTG1 ACTG2 ACTN1 ACTR2 ACTR3 ACYP1 ADAM10 ADD1 ADD3 ADGB ADI1 ADK ADPRS ADSS2 AFAP1L2 AFDN AFF4 AFP AGFG1 AGL AGPAT1 AGPAT5 AGPS AGRN AIF1L AIMP1 AK4 AKAP12 AKAP13 AKAP8 AKR1C3 ALB ALDH18A1 ALDH3A2 ALDH4A1 ALG3 ALKBH5 AMOT AMOTL2 ANKFY1 ANKHD1 ANKLE2 ANKMY2 ANKRD17 ANKRD28 ANLN ANXA2 ANXA3 ANXA6 ANXA7 AP1B1 AP2A1 AP2M1 API5 APIP APLP2 APMAP APOB APOC3 APOE APOL1 APOL2 APOM APP ARAP3 ARCN1 ARF4 ARFGAP2 ARFGAP3 ARFIP2 ARHGAP1 ARHGAP29 ARHGEF1 ARHGEF11 ARHGEF16 ARHGEF2 ARHGEF40 ARHGEF5 ARIH1 ARL8A ARL8B ARMC8 ARMCX3 ARPC3 ARPC5 ARRB1 ASAP1 ASL ASNS ATL2 ATP1A1 ATP2B1 ATP5F1A ATP5F1B ATP5F1C ATP5ME ATP5MJ ATP5MK ATP5PB ATP5PD ATP5PO ATP6V0A1 ATP6V0D1 ATP6V1A ATP6V1B2 ATP6V1E1 ATP6V1G1 ATXN10 ATXN2L AUP1 AURKB AVL9 B4GALT1 BAG3 BAG4 BAIAP2 BAX BAZ1A BCAM BCAP31 BCAT2 BCCIP BCL10 BCL2L1 BCL2L13 BCL9 BDH1 BDH2 BICD2 BID BIRC2 BLMH BLVRB BMP2K BNIP2 BPNT1 BPNT2 BRD1 BRD3 BRI3BP BRIX1 BSDC1 BST2 BTAF1 BTN3A2 BTN3A3 BUB3 BZW2 C1orf174 C1orf198 C1orf226 C1orf52 C3 C4A C5 C5orf15 C5orf22 C8orf33 CA2 CA8 CAB39 CACNA2D1 CACUL1 CADM1 CALD1 CALU CAMSAP2 CANX CAP2 CAPG CAPN5 CAPRIN1 CAPS CAPZA1 CAPZB CARM1 CARMIL1 CARS2 CASP6 CASP7 CASP8 CAST CAV1 CAVIN1 CAVIN2 CBR1 CBS CBX2 CBX3 CCAR1 CCDC12 CCDC134 CCDC50 CCDC6 CCDC88A CCDC9 CCDC97 CCDC9B CCN1 CCN2 CCNB1 CCS CCT8 CD109 CD2AP CD46 CD47 CD82 CD9 CDC123 CDC42BPA CDC73 CDCA5 CDH6 CDK1 CDK14 CDK18 CDK6 CDKAL1 CDKN2A CEBPB CEMIP2 CEP170 CEP43 CEPT1 CERT1 CFAP298 CFL1 CHAF1B CHD1 CHD7 CHD8 CHERP CHID1 CHMP3 CHMP4B CIAPIN1 CIP2A CIRBP CKAP4 CKAP5 CKB CKS1B CLASP1 CLASP2 CLCC1 CLDN1 CLDN4 CLINT1 CLIP1 CLPP CLPX CLSTN1 CLTB CLUH CMPK1 CMPK2 CMSS1 CNDP2 CNN1 CNN2 CNOT1 CNOT10 CNOT2 CNOT6 CNOT9 CNP CNTNAP1 COA3 COA7 COG5 COG6 COL18A1 COL1A1 COL1A2 COL6A1 COLGALT1 COMP COPA COPB2 COPG1 COQ8B CORO1A CORO1B COX17 CP CPB2 CPNE1 CPOX CPPED1 CPSF6 CPT1A CRABP2 CRIPT CRK CRTC1 CRYZ CS CSDE1 CSK CSNK1E CSRP1 CSRP2 CSTB CTHRC1 CTNNA1 CTNNB1 CTNND1 CTSA CTSB CTSC CTSD CTTN CTTNBP2NL CUEDC1 CUL2 CUL3 CUL7 CUTA CXADR CXorf38 CYB5R1 CYCS CYP2S1 CYRIB CZIB DAXX DBI DBN1 DBNL DCAF7 DCBLD2 DCDC2 DCP1A DCTD DCUN1D5 DCXR DDB1 DDI2 DDX1 DDX19B DDX24 DDX3X DDX42 DDX49 DDX52 DDX54 DESI1 DFFB DGLUCY DHCR24 DHFR DHRS13 DHX15 DHX33 DHX8 DLAT DLD DLG1 DNAAF10 DNAAF5 DNAH8 DNAJB1 DNAJB4 DNAJB9 DNAJC16 DNAJC3 DNM1 DNTTIP2 DPM1 DPP3 DPP9 DPYSL3 DPYSL5 DSCC1 DSP DSTN DTX3L DUSP23 DUSP3 DVL2 DVL3 DYNC1H1 DYRK1A ECHDC1 ECPAS ECT2 EDC3 EEF1A2 EEF1AKMT2 EEFSEC EFHD2 EFR3A EHD1 EHD2 EHD3 EIF1AX EIF2S1 EIF2S3 EIF3B EIF4A2 EIF4B EIF4G3 EIF5A ELAC2 ELP2 EML2 ENDOD1 ENG ENOPH1 ENSA EPB41L2 EPHA2 EPN2 EPPK1 ERAP1 ERCC6L ERLIN1 ERMP1 ERO1A ERP44 EXOC2 EXOC3 EXOC4 EXOC7 EXTL2 F10 F11R F13A1 F2 F3 F5 FABP3 FADS2 FAF1 FAH FAHD1 FAM114A1 FAM120B FAM3C FARSA FARSB FAS FASN FASTKD4 FAT2 FBL FBLIM1 FBLN1 FBN2 FBXO2 FBXO42 FBXO6 FCHO2 FCHSD1 FDPS FERMT2 FH FHIT FHL1 FHOD1 FILIP1L FKBP10 FKBP11 FKBP15 FKBP3 FKRP FLNB FLNC FLOT1 FLOT2 FLVCR1 FLYWCH2 FN1 FNBP1L FNDC3A FNTA FRG1 FRYL FSCN1 FTH1 FTL FTO FTSJ1 FUBP1 FUNDC2 FXR1 FZD6 G3BP2 GALNT7 GAPVD1 GAR1 GART GBF1 GBP1 GBP2 GCC1 GCN1 GDI1 GDI2 GEMIN2 GET4 GFM2 GFPT1 GGA2 GGPS1 GIGYF1 GIGYF2 GINS1 GIPC1 GLA GLCE GLUD1 GLUL GLYR1 GMDS GMNN GMPR GNA11 GNAQ GNB1L GNE GNG12 GNL1 GNL2 GNL3L GNPDA1 GNPDA2 GNPNAT1 GOLGB1 GOLIM4 GOLM1 GOLPH3 GOLPH3L GOPC GOT2 GPD1L GPHN GPR180 GPRC5C GPX8 GRB2 GRK2 GRPEL2 GRSF1 GSDMD GSR GTF2A2 GTF2F1 GTF3C1 GTF3C2 GTF3C4 GULP1 GYS1 H1-0 H1-1 H1-10 H1-4 H1-5 H2AC21 H3-7 H4C1 HACD2 HAGH HARS1 HAX1 HBA1 HDAC1 HDDC2 HDGF HDLBP HEATR5A HEBP1 HECTD1 HGFAC HIKESHI HK1 HLA-A HLA-B HLA-C HMCES HMGA1 HMGA2 HMGCS1 HMOX2 HNRNPA0 HNRNPM HOMER1 HOOK3 HP1BP3 HSD17B12 HSP90AA1 HSP90B1 HSPA14 HSPB8 HSPE1 HSPG2 HSPH1 HYOU1 ICAM1 IDE IDH1 IDI1 IFI16 IFI35 IFI44 IFI44L IFIH1 IFIT1 IFIT5 IFRD1 IFT25 IFT88 IGF2 IGF2BP1 IGF2R IGLL5 IKBKG IL1R1 IL1RAP IL4I1 ILF2 IMP3 IMPDH1 INPPL1 INTS13 IPO7 IPO8 IPO9 IRAK1 IRF2BP2 ISCA1 ISOC1 IST1 ITCH ITGA5 ITGAV ITGB3 ITGB4 ITGB5 ITIH1 ITIH2 ITIH3 ITIH4 ITM2B ITM2C ITPR2 ITPR3 ITPRID2 ITSN1 IVD IVNS1ABP KAT7 KBTBD2 KCNAB2 KDM2A KDM3B KDM5B KEAP1 KHDRBS3 KIF11 KIF14 KIF2C KIFBP KIRREL1 KLC2 KLHL14 KLRG2 KNG1 KNSTRN KRT17 KRT19 KRT23 KRT6A KRT80 KYAT3 L1CAM L3HYPDH LAMA5 LAMB1 LAMC1 LAMTOR2 LAP3 LAPTM4B LARP1 LARP4B LARS1 LASP1 LCLAT1 LEMD2 LGALS1 LGALS3 LGALS9 LGMN LIG1 LIG3 LIMA1 LIMS1 LIN28B LLGL1 LMAN1 LMAN2 LMF1 LMNB1 LMO7 LMOD1 LNPEP LOX LPP LRCH1 LRCH4 LRP8 LRRC40 LRRC57 LRRC8D LRRFIP1 LRSAM1 LSM1 LSM4 LSM6 LSR LTA4H LTV1 LUC7L2 LUM LUZP1 LXN LYRM4 LYRM7 MAD2L1 MAGT1 MALT1 MAN2A1 MAP1B MAP2K1 MAP2K2 MAP2K3 MAP3K6 MAP4 MAP7D2 MAP7D3 MAPK1 MAPK14 MAPKAPK2 MAPRE1 MARCHF5 MARCKS MARK2 MAT2A MAT2B MBNL1 MCCC1 MCFD2 MCL1 MCM3 MCM4 MCM6 MCRIP1 MCTS1 MDC1 MDH1 MDN1 ME1 ME2 MED17 MED24 MED30 MEPCE MESD MET METAP2 METTL13 METTL2B MFGE8 MICAL2 MICAL3 MICALL1 MINK1 MINPP1 MKI67 MKLN1 MKNK1 MLF2 MLH1 MOB2 MORC3 MORF4L1 MPHOSPH8 MRPL10 MRPS30 MRTO4 MSLN MSMO1 MSN MT-ATP6 MTAP MTDH MTHFD1L MTHFD2 MTIF2 MTMR3 MTOR MTPN MTRR MUC1 MVP MX1 MYBBP1A MYCBP MYDGF MYLK MYLK2 MYO1E MYOF NAA10 NAA15 NAA16 NAA50 NADK2 NAGK NAMPT NANS NAPA NAPG NASP NAV1 NBN NCDN NCSTN NDC1 NDE1 NDOR1 NDRG1 NDUFA10 NDUFA7 NDUFA9 NDUFAF4 NDUFB8 NDUFS5 NDUFS6 NDUFV1 NECAP1 NECTIN2 NEK7 NELFE NES NEXN NFIB NFKB1 NFKB2 NFRKB NFU1 NFYB NHERF2 NIBAN1 NIBAN2 NID1 NIT1 NLRP2 NMI NNMT NOC2L NOC3L NOL10 NOL4L NOLC1 NOP53 NOP56 NOP58 NOTCH2 NPC1 NRAS NRBP1 NRDC NSFL1C NSUN4 NSUN5 NT5C3A NTAQ1 NUCB1 NUCKS1 NUCLEOLIN NUDT3 NUDT4 NUDT5 NUFIP2 NUMB NUMBL NUP155 NUP35 NUP50 NXN OARD1 OAS2 OAS3 OASL OAT OCIAD1 OGA OGFR OGT OPN1SW OPTN ORAI3 OSBP OSBPL2 OSBPL8 OSBPL9 OSTC OSTM1 OTUB1 OTUD4 OXR1 P3H2 P4HA1 P4HA2 P4HB PA2G4 PAAF1 PABPC1 PABPC4 PACS1 PACSIN2 PAFAH1B1 PAIP1 PAK2 PAK4 PALM2AKAP2 PALMD PALS1 PALS2 PANK2 PAPOLG PAPSS1 PAPSS2 PARD3 PARP10 PARP12 PARP9 PAWR PAX8 PBX1 PBX2 PBXIP1 PC PCBD1 PCBP2 PCDH1 PCLAF PCNP PCYT1A PDAP1 PDCD10 PDCD4 PDCD6IP PDCL PDCL3 PDHX PDIA3 PDIA4 PDK1 PDLIM4 PDP1 PDXDC1 PEA15 PEAK1 PELO PES1 PEX1 PEX11B PEX14 PEX3 PFDN5 PFKL PFKM PFKP PFN1 PFN2 PFN3 PGAM1 PGAM5 PGD PGGT1B PGM2L1 PGRMC2 PHACTR4 PHB1 PHB2 PHGDH PHIP PI4K2A PI4KB PICALM PIH1D1 PIK3CA PIK3CB PIK3R1 PIKFYVE PIP4K2C PITPNA PITRM1 PLCG1 PLEKHG1 PLEKHG2 PLEKHO2 PLIN2 PLOD1 PLOD2 PLOD3 PLPBP PMM2 PNN PNPT1 PODXL POLD1 POLD3 POLDIP3 POLR1D POLR1E POLR1G POLR2B POLR2H POLR2L POLR3A POMGNT1 PON2 PPA1 PPCS PPL PPM1B PPP1CC PPP1R10 PPP1R13L PPP2R1A PPP2R1B PPP2R2A PPP2R5A PPP2R5D PPP4R2 PPP4R3A PPP6R3 PQBP1 PRDX1 PRDX2 PRDX3 PRKAA1 PRKAG2 PRKAR1A PRKCD PRKCSH PRKD2 PRKDC PRMT1 PROCR PRORP PROSER2 PRPF18 PRR27 PRRC1 PRRC2C PRSS21 PSAP PSMA1 PSMA3 PSMA6 PSMB5 PSMB6 PSMB7 PSMB8 PSMB9 PSMC1 PSMC2 PSMC5 PSMD3 PSMD8 PSME1 PSME3 PTGES2 PTGFRN PTGR2 PTGS1 PTK2 PTK7 PTP4A3 PTPN13 PTPN14 PTPN6 PTPN9 PTPRJ PTRH2 PTS PURA PURB PUS7 PYCR2 PYM1 QNG1 QPCTL QSOX1 QSOX2 RAB11B RAB14 RAB1A RAB2A RAB32 RAB43 RAB5B RAB5C RAB6A RAB6B RAB9A RABIF RABL3 RAI14 RALY RANBP2 RANBP6 RANGAP1 RAP1GAP RAP1GDS1 RARS1 RASSF8 RBBP6 RBM12 RBM14 RBM15 RBM19 RBM22 RBM26 RBM3 RBM34 RBM39 RBM4 RBM42 RBM8A RBP4 RBPJ RBPMS RCC1 RCN3 RDH10 RDH11 RECQL REL RELB REXO2 RFC3 RFC4 RFC5 RFT1 RHEB RHOC RIF1 RIGI RIMOC1 RIOX1 RIOX2 RMDN1 RMDN3 RNF146 RNF149 RNPEP RO60 ROCK1 ROCK2 ROMO1 RP2 RPA1 RPA2 RPA3 RPAP3 RPF2 RPL18 RPL23A RPL27 RPL29 RPL34 RPL35 RPLP0 RPRD1B RPS27A RPS27L RPS3 RPS4X RPS9 RRM1 RRM2B RRN3 RRP12 RRS1 RSAD2 RSL1D1 RSU1 RTF1 RWDD4 S100A13 S100A16 S100A2 SACK1D SACK1H SACS SAMD4B SAMD9 SAMHD1 SAP18 SAP30BP SARDH SBNO1 SCAF11 SCD SDAD1 SDC4 SDF2 SDF2L1 SDHA SEC23A SEC23B SEC24A SEC24B SELENOH SELENOT SEMA3A SEMA4C SEMA7A SEPTIN10 SEPTIN2 SEPTIN7 SERPINA7 SERPINC1 SERPIND1 SERPINE1 SERPINF1 SERPINF2 SESN2 SETD3 SF1 SF3A2 SF3A3 SFXN1 SGPL1 SH3BGRL2 SH3BP1 SH3BP4 SH3KBP1 SH3PXD2B SHC1 SHKBP1 SHQ1 SHTN1 SIK3 SIL1 SIPA1L2 SKP1 SLBP SLC12A2 SLC16A1 SLC16A3 SLC1A3 SLC1A5 SLC25A15 SLC25A24 SLC25A3 SLC25A32 SLC25A33 SLC26A2 SLC2A1 SLC30A1 SLC30A7 SLC35A2 SLC35A4 SLC37A3 SLC39A1 SLC3A2 SLC7A1 SLC7A5 SLC9A1 SLFN5 SMAD3 SMAP1 SMARCA1 SMARCD1 SMARCD3 SMC2 SMC6 SMIM1 SNAP23 SNAP29 SNCG SNRNP27 SNTB1 SNU13 SNX1 SNX2 SNX3 SNX4 SNX6 SNX7 SOD2 SON SOWAHC SP100 SP110 SPAG1 SPAG5 SPAG7 SPART SPATS2L SPCS1 SPDL1 SPECC1 SPECC1L SPG7 SPICE1 SPP1 SPTAN1 SPTBN1 SPTLC1 SPTY2D1 SQOR SQSTM1 SRPRA SRR SRRM1 SRSF1 SRSF10 SRSF6 SRSF7 SRSF9 SSH3 SSR1 SSRP1 ST3GAL1 STAMBP STAT2 STAT3 STAT6 STAU1 STBD1 STING1 STK10 STK24 STK26 STK3 STK38L STK4 STOM STRA6 STRAP STRIP1 STRN3 STRN4 STX12 STX3 STXBP1 STXBP6 SUB1 SUCLA2 SUCLG2 SUGP2 SUN1 SUPT4H1 SVIL SYNGR2 SYNJ2 SYNPO SYPL1 SYTL2 SZRD1 TACC3 TAGLN TANC1 TANK TAP1 TAP2 TARDBP TAX1BP1 TAX1BP3 TBC1D10B TBC1D13 TBC1D5 TBC1D9B TBCD TBL1XR1 TBPL1 TCAF1 TCERG1 TCF20 TDP2 TDRD7 TENM3 TERF2IP TF TFAM TFG TFRC TGFB1I1 TGFBRAP1 TGM1 TGM2 TGOLN2 THBS3 THEM4 THEMIS2 THG1L THOC1 THOC2 THUMPD1 TIA1 TJP1 TJP2 TLE3 TLN1 TM9SF2 TMA7 TMBIM1 TMED5 TMED7 TMEM100 TMEM192 TMEM205 TMEM214 TMEM245 TMEM33 TMEM35B TMEM65 TMEM87A TMOD1 TMOD3 TMPO TNFAIP2 TNFAIP3 TNIK TNPO1 TNPO2 TNPO3 TNRC6B TNS3 TOM1L2 TOMM20 TOMM70 TONSL TP53BP2 TP53I3 TPD52 TPD52L1 TPM1 TPM2 TPM4 TPP2 TPX2 TRAF6 TRAP1 TRAPPC3 TRAPPC4 TREX1 TRIM21 TRIM47 TRIM56 TRIO TRIP12 TRIP13 TRMT1 TRNT1 TSC22D4 TSN TTC33 TTC5 TTI2 TTPAL TTYH3 TUBA1C TUBA4A TUBB2B TUT4 TWF1 TXLNA TXNRD1 TYMS TYW5 UBA7 UBAP2 UBE2H UBE2J1 UBE2M UBE2O UBE2V2 UBFD1 UBL4A UBL5 UBQLN1 UBQLN4 UBXN4 UCHL3 UCHL5 UCKL1 UGDH UPF2 UPF3B UPK1B UQCRFS1 URI1 USP10 USP11 USP18 USP25 USP4 USP8 UTP18 UTP20 VASP VCL VCP VCPIP1 VIM VPS11 VPS33A VPS4B VTA1 WAC WASHC2A WASHC5 WASL WDHD1 WDR1 WDR37 WDR4 WDR54 WDR55 WDR6 WDR62 WDR70 XPNPEP1 XPO7 XPOT XRCC1 XRCC4 YBX1 YBX3 YES1 YTHDF1 YTHDF3 YWHAE YWHAH YWHAZ ZBTB10 ZC3H14 ZC3H4 ZC3HAV1 ZC3HAV1L ZC3HC1 ZDHHC5 ZFP36L2 ZFPL1 ZMYND8 ZNF148 ZNF185 ZNF280C ZNF346 ZNF622 ZNHIT6 ZRANB2 ZYX
Column: 41598_2025_26913_MOESM1_ESM.xlsx-S5_MTDH_transfected-Unnamed_3

Genes (1752): A2M AAAS AAMDC AARS1 AASDHPPT ABCC4 ABCD1 ABCD3 ABCE1 ABCF2 ABHD11 ABHD16A ABL2 ABR ACAD8 ACAD9 ACADVL ACAP2 ACAT2 ACIN1 ACLY ACOT1 ACOT13 ACOT8 ACOX1 ACSF2 ACSL3 ACSL4 ACTA1 ACTG1 ACTG2 ACTR10 ACTR1A ACTR3 ACYP2 ADA ADD1 ADH5 ADI1 ADK ADNP ADSL AFG3L2 AFP AGL AGMAT AGPAT4 AGPAT5 AGRN AHCTF1 AHCY AHCYL1 AHDC1 AHNAK AHNAK2 AIF1L AIP AK3 AK4 AKAP12 AKAP13 AKAP8 AKR1C3 AKR1E2 AKR7A2 ALB ALCAM ALDH18A1 ALDH1B1 ALDH2 ALDH3A2 ALDH4A1 ALDH5A1 ALDH7A1 ALG3 ALPL AMOT AMOTL2 ANKFY1 ANKLE2 ANKMY2 ANKRD27 ANKRD28 ANLN ANP32B ANXA2 ANXA3 ANXA4 ANXA6 ANXA7 AP1M1 AP1S1 AP2A1 AP2B1 AP2M1 AP3B1 AP3D1 APIP APLP2 APOC3 APOL1 APOL2 APOM APOOL APP ARAP1 ARAP3 ARCN1 ARF4 ARFGAP2 ARFGAP3 ARFIP1 ARHGAP1 ARHGAP29 ARHGEF1 ARHGEF16 ARHGEF40 ARHGEF5 ARIH2 ARL3 ARL8B ARPC2 ARPC3 ASMTL ASPSCR1 ATAD2 ATAD3A ATAD3B ATE1 ATG7 ATG9A ATL2 ATL3 ATOX1 ATP1A1 ATP1B1 ATP2B4 ATP5F1A ATP5F1D ATP5MG ATP5PF ATP5PO ATP6V0A1 ATP6V0C ATP6V0D1 ATP6V1B2 ATP6V1C1 ATP6V1E1 ATP6V1G1 ATP6V1H ATXN10 ATXN2L ATXN7L3B AUH AURKB AVL9 B2M B3GAT3 BAD BAG2 BAG4 BAIAP2L1 BASP1 BAZ1B BCAP31 BCAR3 BCAT2 BCL10 BCL2L1 BCL2L13 BCL7B BCL9 BID BIRC6 BLOC1S3 BLVRB BMP2K BOLA2 BOP1 BPNT2 BRD3 BSDC1 BSG BST2 BTAF1 BTF3 BZW2 C11orf68 C11orf98 C1orf174 C1orf198 C1orf226 C1orf35 C1orf52 C3 C4A C5 C5orf22 C8orf33 CA13 CA2 CA8 CAB39 CACNA2D1 CACUL1 CACYBP CADM1 CALU CAMK2D CAMSAP2 CAP1 CAPG CAPN1 CAPNS1 CAPRIN1 CAPS CAPZA1 CAPZB CARM1 CARS2 CASP1 CASP2 CASP3 CASP6 CASP8 CAV1 CAVIN1 CAVIN2 CBS CBX3 CBX5 CC2D1A CCAR1 CCAR2 CCDC134 CCDC50 CCDC8 CCDC9 CCDC9B CCN1 CCN2 CCNB1 CCT8 CD151 CD2AP CD46 CD47 CD58 CD59 CD82 CD9 CDC123 CDC42 CDC42EP4 CDC73 CDCA5 CDH6 CDK1 CDK12 CDK14 CDK4 CDKAL1 CDKN2A CEACAM1 CEBPB CEMIP2 CEP170 CEPT1 CERS2 CERT1 CFAP298 CHAC2 CHD7 CHD8 CHERP CHID1 CHMP4B CIAO2B CIAPIN1 CIP2A CIRBP CKAP4 CKAP5 CKB CKS1B CLASP1 CLASP2 CLCC1 CLCN2 CLDN4 CLIC1 CLINT1 CLP1 CLPX CLSTN1 CLTB CMPK1 CMSS1 CNEP1R1 CNN1 CNN2 CNN3 CNOT1 CNOT10 CNOT4 CNOT6 CNOT9 CNTNAP1 COA3 COA7 COL18A1 COL1A1 COL1A2 COL3A1 COL4A2 COL6A1 COLGALT1 COMP COPB2 COPG1 COPG2 CORO1A COTL1 COX17 COX5A COX5B COX6A1 COX6C COX7A2L CP CPB2 CPOX CPSF6 CPT1A CPT2 CRABP1 CRABP2 CRB2 CRELD1 CRK CRLF3 CRTC1 CS CSDE1 CSNK1D CSNK1E CSRP1 CSRP2 CSTB CSTF3 CTBP1 CTDSPL2 CTH CTHRC1 CTNNA1 CTNNB1 CTNND1 CTR9 CTSA CTSB CTSC CTSD CTSS CUEDC1 CUL3 CUL5 CUTA CWC22 CXADR CYB5R1 CYCS CYP2S1 CZIB DAG1 DAP DAPK3 DARS1 DBI DBNL DBT DCAF13 DCAF7 DCBLD2 DCK DCPS DCTD DCTN1 DCTN4 DCUN1D5 DCXR DDAH1 DDAH2 DDB1 DDX20 DDX21 DDX24 DDX50 DDX52 DDX56 DECR1 DEGS1 DERPC DESI1 DFFA DGAT1 DHCR24 DHCR7 DHFR DHPS DHRS1 DHX16 DHX33 DHX36 DIABLO DIAPH1 DIMT1 DLAT DLD DLG1 DLGAP4 DNAAF5 DNAH8 DNAJA1 DNAJB12 DNAJB4 DNAJC13 DNAJC16 DNAJC2 DNLZ DNM1 DNMT1 DPM1 DPM3 DPYSL2 DPYSL3 DRG1 DSCC1 DSP DTX3L DUSP12 DUSP23 DUSP3 DVL3 DYNC1H1 DYNLL1 DYNLL2 ECE1 ECHDC1 ECHS1 ECI2 ECPAS EDF1 EEF1A2 EEF1E1 EEFSEC EFHD2 EFNB1 EFR3A EHD1 EHD2 EHD3 EIF1AX EIF2A EIF2B1 EIF2B4 EIF2S2 EIF3G EIF3K EIF4A1 EIF4A2 EIF4B EIF4H EIF5B ELAC2 ELMO2 ELOA ELOB ELOVL1 ELP2 EMG1 EML3 EMP3 ENAH ENDOD1 ENG ENOPH1 ENSA EPB41L2 EPN2 EPS8L1 EPS8L2 ERAP1 ERBB2 ERCC2 ERF ERLIN1 ERLIN2 ERMP1 ERO1A ERP29 ERP44 ESPL1 ETFA ETFB ETHE1 EVA1A EXOC6 EXOC7 EXOC8 EXOSC10 EXTL2 EYA3 F10 F11R F13A1 F2 F3 F5 FABP3 FABP5 FADS2 FAH FAHD1 FAM20B FAM76A FANCD2 FARP1 FARSA FARSB FAS FASN FASTKD4 FAT2 FAU FBLN1 FBN2 FBXL6 FBXO2 FBXO42 FBXO6 FCHO2 FDFT1 FDPS FDXR FEN1 FERMT2 FH FHL1 FHOD1 FILIP1L FKBP10 FKBP11 FKBP15 FKBP3 FLOT1 FLOT2 FLYWCH2 FMR1 FN1 FNBP1L FNDC3A FNDC3B FOCAD FOXO1 FRMD8 FTH1 FTL FTSJ1 FUNDC2 FXN FYN FZD6 FZD7 GAA GALK1 GALNT7 GAPVD1 GART GATAD2A GATD1 GBE1 GBF1 GBP2 GCN1 GDAP2 GDI2 GEMIN2 GEMIN6 GET1 GET4 GFM2 GFPT1 GGPS1 GIGYF1 GIGYF2 GIPC1 GIT1 GIT2 GLA GLCE GLRX3 GLS GLUD1 GLUL GLYR1 GMNN GNA11 GNA12 GNAQ GNB1L GNG12 GNL1 GNL2 GNL3L GNPDA2 GNPNAT1 GOLGA4 GOLM1 GORASP2 GOT2 GPAA1 GPATCH11 GPATCH4 GPD1L GPKOW GPR107 GPR180 GPX1 GPX8 GRAMD1A GRB2 GRPEL1 GRPEL2 GRSF1 GSDMD GSN GSR GSTK1 GSTM3 GSTP1 GSTZ1 GTF2A2 GTPBP1 GUK1 GULP1 H1-0 H1-5 H2AC21 H2BC26 H3-7 H4C1 HACD2 HARS1 HAUS5 HBA1 HDAC1 HDGF HDGFL2 HEATR1 HEATR3 HEATR5A HEBP1 HECTD1 HECTD3 HGFAC HGH1 HGS HIKESHI HIP1R HK1 HK2 HLA-A HLA-B HLA-C HLA-E HM13 HMCES HMGA2 HMGB3 HMOX2 HNRNPA0 HNRNPF HNRNPM HNRNPR HOMER1 HOOK3 HP1BP3 HSD17B12 HSD17B4 HSD17B8 HSDL1 HSP90AB1 HSPA14 HSPA2 HSPA4L HSPB1 HSPE1 HSPG2 HSPH1 HTATIP2 HUWE1 IARS2 IBA57 IDE IDH2 IDI1 IFI16 IFI44 IFI44L IFI6 IFIH1 IFIT1 IFIT5 IFT25 IFT56 IFT88 IGBP1 IGF2 IGF2BP1 IGF2R IGLL5 IL1R1 IL4I1 IMMT IMPDH1 IMPDH2 INF2 INTS1 INTS13 IPO4 IPO9 IQGAP1 IQGAP2 IRF2BP2 IRF7 IRF9 IRGQ ISCA1 ISOC1 ITCH ITGA5 ITGAV ITGB4 ITGB5 ITIH1 ITIH2 ITIH3 ITIH4 ITM2C ITPRID2 JAK1 JPT2 KANK2 KAT7 KAZN KCNAB2 KCTD14 KDM5B KEAP1 KHSRP KIAA1217 KIF11 KIF1B KIF20A KIF23 KIF2C KIF5B KIFC1 KIRREL1 KLC4 KLF5 KNG1 KNSTRN KPNA2 KRT1 KRT10 KRT19 KRT2 KRT23 KRT5 KRT6A KRT9 KTI12 KTN1 KYAT1 KYAT3 LAGE3 LAMA5 LAMB1 LAMC1 LAMC2 LAMTOR2 LANCL1 LANCL2 LARP1 LARP4 LARP4B LATS1 LCLAT1 LDHB LDLR LEMD2 LGALS1 LGALS3 LIG1 LIG3 LIMA1 LIMS1 LIN28B LMAN1 LMAN2 LMAN2L LMCD1 LMF1 LMNB1 LMNB2 LNPEP LNPK LOX LOXL1 LPCAT1 LPP LRBA LRCH1 LRP10 LRRC40 LRRC47 LRRC57 LRRC8D LRRFIP1 LRSAM1 LSM1 LSM4 LSM6 LSR LSS LTA4H LTF LTV1 LUC7L2 LUM LUZP1 LXN LYAR LYN LYPD1 LYRM4 LZIC LZTFL1 MACF1 MACROD1 MAD2L1 MALT1 MAP1B MAP2K1 MAP2K3 MAP2K4 MAP7D1 MAP7D3 MAPK1 MAPK14 MAPK3 MAPKAPK2 MAT2A MAT2B MBIP MCAM MCCC1 MCL1 MCM4 MCRIP1 MCRIP2 MCU MDH2 MED27 MEF2D MEPCE MESD MET METAP2 METTL13 MFGE8 MFN2 MGAT1 MICALL1 MID1 MIER1 MIF MIPEP MISP MLF2 MLH1 MLLT11 MMP14 MOB2 MOB4 MORC3 MORF4L1 MOV10 MRM3 MROH1 MRPL11 MRPL14 MRPL18 MRPL22 MRPL40 MRPL46 MRPS30 MSH2 MSMO1 MSN MT-CO2 MT-CYB MTA2 MTAP MTARC1 MTDH MTHFD1L MTHFD2 MTMR2 MTMR3 MTOR MTPN MTREX MTX1 MUC1 MVB12A MX1 MX2 MXRA7 MYADM MYBBP1A MYCBP MYEF2 MYH9 MYL9 MYLK MYLK2 MYO15A MYO18A MYO1E MYO9B MYOF NAA15 NAB2 NADK2 NAMPT NAPA NAPG NASP NAT14 NBN NCALD NCBP3 NCEH1 NCOA2 NCSTN NDC1 NDC80 NDE1 NDOR1 NDRG1 NDRG3 NDUFA10 NDUFA2 NDUFA7 NDUFAF3 NDUFAF4 NDUFB5 NDUFB9 NDUFS6 NECAP2 NEK7 NELFCD NELFE NENF NFAT5 NFIB NFKB1 NFKB2 NFU1 NFYB NFYC NHERF2 NHP2 NIBAN2 NIPBL NIPSNAP2 NLRP2 NNMT NNT NOC2L NOC4L NOL4L NOP14 NOP53 NOP9 NOS1AP NOTCH2 NPC1 NPEPPS NR3C1 NRAS NRDC NRF1 NSF NSUN2 NT5C NT5E NUB1 NUBP1 NUCB1 NUCKS1 NUDC NUDT16 NUDT19 NUDT5 NUFIP2 NUMBL NUP35 NUP50 NUP88 NXF1 OARD1 OAS1 OAS2 OAS3 OASL OAT OCIAD1 ODR4 OGA OGDH OGFOD1 OPN1SW ORAI3 ORC2 ORC4 OSBP OSBPL3 OSBPL8 OSBPL9 OSTM1 OTUB1 OTUD4 OTUD6B OXA1L OXR1 P3H1 P4HA1 PAAF1 PABPC1 PABPC4 PAF1 PAFAH1B1 PAFAH1B3 PAK1 PAK4 PALMD PALS1 PALS2 PAM16 PAPOLA PAPOLG PAPSS2 PARD6B PARK7 PARP1 PARP12 PARP14 PARP4 PARP9 PAWR PBDC1 PBRM1 PCCA PCLAF PCYT1A PDAP1 PDCD10 PDCD2L PDCD4 PDCD6IP PDCL3 PDHA1 PDHX PDIA3 PDK1 PDLIM4 PDP1 PDS5B PDSS1 PEA15 PEAK1 PEBP1 PEDS1 PEPD PEX14 PEX19 PEX5 PFAS PFDN2 PFDN5 PFKM PFKP PFN2 PFN3 PGAM1 PGAM5 PGGT1B PGM2L1 PGM5 PGRMC2 PHB1 PHB2 PHF14 PHF6 PHIP PHLDB1 PHPT1 PICALM PIGS PIK3AP1 PIK3CA PIK3CB PIK3R1 PIP4K2A PITHD1 PITRM1 PKIG PKP2 PLA2G4A PLCD3 PLEC PLEKHG1 PLEKHG2 PLEKHG4B PLIN2 PLIN3 PLK1 PLOD1 PLOD2 PLP2 PLS3 PLTP PLXNA1 PLXNB2 PMM2 PMPCA PMVK PNN PNP PODXL POLA1 POLD1 POLD2 POLD3 POLR1D POLR1G POLR2B POLR2C POLR2G POLR2H POLR2L POLR3D POM121 POM121C PON2 POP1 POR PPA1 PPIE PPIH PPIL2 PPIL4 PPL PPM1B PPM1F PPP1CA PPP1R13L PPP1R3D PPP1R9B PPP2R1A PPP2R2A PPP2R5A PPP2R5D PPP6C PPP6R3 PPT1 PQBP1 PRCC PRCP PRDX1 PRDX2 PRDX3 PRKAG2 PRKAR1A PRKCSH PRKRA PROCR PRORP PRP4K PRPF18 PRPF3 PRPF4 PRRC1 PRRC2C PRSS21 PRXL2A PRXL2B PSAT1 PSMB6 PSMB8 PSMB9 PSMD12 PSMD4 PSMD5 PSME3 PSMG2 PSPC1 PSRC1 PTCD1 PTGR2 PTGS1 PTK2 PTK7 PTMA PTP4A3 PTPN1 PTPN11 PTPN12 PTPN13 PTPRS PTRH2 PTS PURA PURB PWP1 PWP2 PXDN PXN PYCR1 PYCR2 PYM1 QDPR QKI QPCTL QPRT QSOX2 QTRT1 R3HDM1 RAB13 RAB14 RAB1A RAB2A RAB2B RAB32 RAB3GAP1 RAB5B RAB5C RAB6B RAB9A RABAC1 RABGAP1 RABGAP1L RABGGTA RABIF RABL6 RACGAP1 RAD50 RANBP9 RANGAP1 RAP1GAP RARS1 RASA3 RASAL2 RASSF8 RB1 RBBP6 RBBP9 RBM15 RBM17 RBM26 RBM3 RBM34 RBM39 RBM4 RBM8A RBMS1 RBP1 RBP4 RBPMS RCC1 RCN2 RCN3 RCOR1 RDH10 RDH11 REL RELA RELB REPIN1 RFC4 RGS10 RHEB RHOC RHOG RHOT1 RHPN1 RIF1 RIMOC1 RIOX2 RMDN1 RMDN3 RNASEH2A RND3 RNF170 RNF213 RNF214 RO60 ROCK1 ROMO1 RP2 RPA1 RPA2 RPA3 RPAP1 RPAP3 RPIA RPL32 RPL35 RPP30 RPRD1B RPRD2 RPS21 RPS27A RPS8 RRBP1 RRM2 RRM2B RRP36 RRP7A RSAD2 RSRC2 RTF2 RWDD4 RXRB RYBP S100A13 S100A16 S100A2 S100A4 SACM1L SAE1 SAFB2 SAMD9 SAMHD1 SAP18 SAP30BP SARDH SCAF11 SCAMP2 SCD SCFD1 SCRIB SDAD1 SDC1 SDC2 SDC4 SDHA SDHAF2 SDHB SEC23A SEC23B SEC24A SEC24B SEC62 SELENOH SELENON SELENOT SEPTIN8 SEPTIN9 SERPINA7 SERPINC1 SERPIND1 SERPINE1 SERPINF2 SERPINH1 SESN2 SET SF3A2 SF3A3 SFSWAP SFXN1 SFXN3 SGPL1 SGSH SGTA SGTB SH3BGRL2 SH3BP1 SH3BP4 SH3D19 SH3GLB1 SH3GLB2 SHC1 SHQ1 SHROOM3 SIGMAR1 SIN3B SIRT5 SKP1 SLAIN2 SLBP SLC12A7 SLC16A3 SLC1A3 SLC25A1 SLC25A13 SLC25A15 SLC25A24 SLC25A3 SLC25A33 SLC2A1 SLC30A1 SLC34A2 SLC35F2 SLC37A3 SLC3A2 SLFN5 SLIT2 SMAD3 SMAP2 SMARCD1 SMARCD3 SMC6 SMIM1 SMYD3 SNAP29 SNCG SND1 SNIP1 SNRNP27 SNRPC SNTB1 SNUPN SNX1 SNX12 SNX17 SNX18 SNX2 SNX3 SNX9 SOD2 SON SORBS1 SORBS2 SORBS3 SP100 SP110 SPAG1 SPAG5 SPAG7 SPART SPC24 SPC25 SPDL1 SPECC1L SPICE1 SPP1 SPRY4 SPRYD4 SPTY2D1 SREK1 SRM SRPRA SRRM1 SRSF1 SRSF10 SRSF7 SSU72 STAM STAM2 STARD3NL STAT1 STAT2 STAT3 STAU2 STBD1 STING1 STIP1 STK24 STK38L STK4 STRA6 STRN3 STX12 STX5 STX6 STX7 STXBP1 STXBP3 STXBP6 SUB1 SUCLA2 SUCLG2 SULF1 SULT1A1 SUPT5H SUPV3L1 SURF4 SURF6 SVIL SYNJ2 SYNPO SZRD1 TAGLN TANC1 TAP1 TAP2 TARDBP TARS2 TAX1BP1 TBC1D13 TBL1XR1 TBL2 TBPL1 TCEA1 TCERG1 TCF20 TCF25 TCIRG1 TCOF1 TDP2 TENM3 TERF2IP TF TFAM TFG TFRC TGFB1I1 TGM1 TGM2 TGS1 THBS1 THBS3 THEM4 THEMIS2 THG1L THNSL1 THOC1 THUMPD1 THY1 TIA1 TIMCC TIMM13 TLE3 TLN1 TLN2 TLR3 TM7SF2 TM9SF1 TM9SF2 TMA7 TMED5 TMED7 TMEM100 TMEM192 TMEM205 TMEM245 TMEM33 TMEM65 TMEM70 TNFAIP2 TNFAIP3 TNPO1 TNPO2 TNPO3 TNS1 TNS2 TOE1 TOMM20 TOMM34 TONSL TOP2B TOR1AIP2 TOR1B TP53 TP53BP1 TP53BP2 TPD52 TPD52L1 TPD52L2 TPI1 TPM1 TPX2 TRAF6 TRANK1 TRAP1 TRAPPC1 TRAPPC3 TREX1 TRIM21 TRIM22 TRIM56 TRIOBP TRIP12 TRIP13 TRMT112 TRNT1 TSC2 TSC22D1 TSFM TSG101 TSN TSNAX TSPAN3 TSPO TSPYL5 TTC1 TTC33 TTC4 TTC5 TTC9C TTI1 TTK TTPAL TUBA4A TUBB2A TUT4 TWF1 TXLNG TXNDC15 TXNDC17 TXNDC9 TXNL1 TYW5 UBAP2 UBE2D3 UBE2E1 UBE2J1 UBE2K UBE2L3 UBE2Q1 UBE2T UBE2V2 UBE3C UBE4B UBL4A UBL7 UBLCP1 UBQLN1 UBXN1 UBXN4 UBXN6 UCHL3 UCHL5 UCK2 UCKL1 UGP2 UHRF1 UNC45A UPF2 UPK1B UQCRFS1 UQCRH URI1 USO1 USP14 USP18 USP22 USP3 USP5 USP8 UTP15 UTP4 UTP6 UTRN UXS1 VANGL1 VAPA VASN VAT1 VCL VCPIP1 VIM VPS16 VPS18 VPS26A VPS33A VPS37B VPS4B VPS50 VTA1 WAC WARS1 WASHC2A WASHC4 WASHC5 WDFY1 WDR12 WDR36 WDR37 WDR41 WDR44 WDR54 WDR55 WDR6 WDR62 WDR74 WDR75 WDTC1 WFS1 WIPF2 WRNIP1 XPO5 XPOT XRCC1 YES1 YIPF4 YKT6 YME1L1 YRDC YTHDF1 YTHDF3 YWHAH YWHAZ ZBTB10 ZC3H14 ZC3H15 ZC3H4 ZC3HAV1 ZC3HAV1L ZC3HC1 ZFP36L2 ZFPM2 ZHX1 ZMAT2 ZMYND8 ZNF148 ZNF185 ZNF346 ZNF384 ZNF512 ZNF592 ZNF593 ZNF598 ZNF622 ZNF638 ZNFX1 ZWINT ZYX
Column: 41598_2025_26913_MOESM1_ESM.xlsx-S6_SND1_transfected-Unnamed_3

Genes (63): AARS1 ACOX1 AKR1C3 ARHGEF5 BST2 CACNA2D1 CALU CCN1 CCN2 COL18A1 COL6A1 COLGALT1 CP CPOX CTHRC1 CTSB DHCR24 DHFR DNAJC16 DSP DYNC1H1 EHD2 EHD3 ENG F11R FTH1 FTL FTSJ1 GALNT7 GOLM1 GRPEL2 HLA-C IDI1 IFT88 ISOC1 ITM2C KDM5B LAMTOR2 LMAN2 MAP1B METAP2 MTHFD1L MTHFD2 MYOF NDUFS6 OAT OPN1SW PDLIM4 PPP2R2A PRKCSH QSOX2 RMDN3 SDHA SLC25A33 SLC2A1 SLC3A2 SP100 TFRC THEM4 TMED7 UCHL3 URI1 ZC3HAV1L
Column: 41598_2025_26913_MOESM1_ESM.xlsx-S7_Shared_DEPs-Unnamed_1

Paper: PMC12647655 (part 2 of 2)
